Gene lists read by software from the paper's tables and supplementary files (Rummagene). Names were converted to human gene symbols, whatever the organism studied; row order is not kept.

Genes (7): SP4, SP1, SP5, SP3, SP6, SP2, SP7
Column: ADVS-12-2413703.nxml-Table_1-Sample

Genes (8): SP4, SP5, SP7, TCN1, SP2, SP6, SP1, SP3
Column: ADVS-12-2413703.nxml-Table_2-Sample

Paper: PMC11884538
